Paper: PMC6142335
Source: Rummagene, which extracts columns of genes from supplementary tables. Genes are given as human symbols even where the study used another organism, and not in the table's order.

Column: 40246_2018_Article_176.nxml--Gene
Caption: Plasmids were transfected into HEK 29**3**  Sequences of the primers used for real-time quantitative PCRGAPDHTBX2TBX3BMP2BMP4CRELD1DKK1FGF8FOG2GATA4GATA6HAND2HAS2MEF2CPLXND1PEA3
Genes (16): TBX2, DKK1, GAPDH, PLXND1, CRELD1, BMP4, ZFPM2, HAS2, HAND2, BMP2, ETV4, TBX3, FGF8, GATA4, MEF2C, GATA6
